Source: Rummagene, which extracts columns of genes from supplementary tables. Genes are given as human symbols even where the study used another organism, and not in the table's order.

Genes (1279): ZZEF1, GUSB, TM9SF4, ACAT2, EVA1B, FGF10, ANGPTL2, EDRF1, WFDC1, ADAM33, VAMP8, TNRC6B, GPAT4, NES, PHF2, PTGFR, OPHN1, FHL2, CTHRC1, SLC16A3, PCOLCE2, TECPR1, CARNS1, GNPTG, ADAMTS20, TTYH2, CNKSR3, IQGAP1, ANP32B, HOXC5, GGT1, NEDD9, EGR1, USP11, FSTL3, SLC75A1, APEX2, SLC22A17, STEAP2, PAXBP1, SOX4, PALLD, ANXA6, CCL19, ZNF671, CEP43, ASPN, ELK4, IFNAR2, TLE3, SLC7A11, ISOC1, FAM120A, TLCD3A, ACACA, FAH, ALDH3A2, SH3PXD2A, DDAH1, GSDMD, LVRN, HLCS, CEBPA, GBA1, ZBTB16, SOAT1, ENG, LONRF3, USP28, ACAD10, CLTB, LCN2, IGF1, CRABP2, TEC, HTRA3, FOS, NEO1, GALNT16, EZH1, ATAD5, MED12, OBSL1, PARP8, AGPAT2, ERCC2, ALDH1A1, MLEC, CNOT6, RAD54L2, LHFPL2, PXMP2, FAM185A, PTK7, MTURN, INHBE, S100A13, GPX3, MYL6B, TPK1, ZBED2, GZF1, COTL1, OCIAD2, CTH, IRF2BPL, WDFY3, MAN1C1, RNASEH1, ITGB5, WDR6, OSTF1, NOM1, ADAMTS6, SRPX, BCR, SUPT4H1, RAMP1, PLPP3, SDC2, PLP2, EFNB1, MYC, TTPA, ALDH9A1, CNN1, TRIM41, PM20D2, FADS3, PPP1R14A, PRKN, UPF3B, STARD4, GAS6, MTR, MAL2, AKT1S1, HAPLN3, PNKP, ARPC2, PLCG1, HERC3, RRAS, CRIM1, CYB561, KRT10, C1QTNF5, SPP1, UGP2, USP19, ZNF853, CCDC61, BYSL, MICAL2, PITPNM1, TSPO, PPM1K, SLC26A6, SUPT5H, CD14, USP21, TNNC2, SLC26A2, FBXO32, RNASEK, PRKG1, DDA1, DNAJC17, PPIF, SLC8A3, HDAC10, VPS13D, B4GALT3, EPM2A, ZCCHC14, NIPAL3, BRIX1, ARHGAP31, ACTR3, GCAT, RPIA, NAF1, ENTPD5, IL4R, GMEB1, RAP2B, SNCG, ZNF609, MMP14, MYL1, ZFP36L2, COA7, EIF4EBP1, RTN2, PIGF, MON1B, GEMIN4, MT1A, TRARG1, ARPC3, PRTFDC1, DDB2, MAP1B, ARMC6, RBP1, TMSB4X, TAF6, PCCA, SREBF2, ANLN, DENND6A, DHCR7, UBE2H, MYO10, ADD1, GSTO1, GNPTAB, TBC1D4, MCCC2, CRLF1, FAM13A, MSL2, CIAO3, ATIC, SOCS3, CRIP2, CAT, DGKQ, DOCK9, STK17B, ICOSLG, PRR14L, MACROD1, BMPER, RARA, CDK11B, C1QA, KHK, NAT10, SERPING1, SDHAF3, LARGE1, LNX2, NAT14, ST3GAL3, ECM2, FLVCR1, SH3PXD2B, PSMB8, NCBP2, CLCN7, SESN3, SMPD1, DCTPP1, SH3BP5, RIPOR3, ZNF608, TRIP6, FOXO3, RASA1, KLF4, SESN1, IPO13, ADPRH, UBE3C, NCEH1, RILPL2, FBXL7, PPP1R1B, NFIB, MYLIP, GLG1, CREB3L2, TMEM59L, CPZ, PRKAR2B, COLEC12, KIAA0319L, NIBAN1, MMD, GASK1A, CCND1, AQP11, PNRC1, PRKD1, ITGA9, INPP1, PSME1, AKTIP, SLMAP, B3GALNT2, WDR54, TPST2, FGFR1, LZTS3, RBM15, MLLT1, STC2, ABCG2, LRIG2, KLF15, CEACAM1, GUK1, B4GALT1, HMOX1, PTOV1, PLS1, LRP6, AREL1, ENHO, FLNC, UBE4B, SACS, DPP9, PBX1, MFAP5, CCL2, SKA2, OTUD3, ATG9A, INPP4A, CEBPB, TRIOBP, SCARF2, PPARD, UNC119, EPAS1, OMD, LENG8, FDPS, PDE7B, PIEZO1, PLS3, MLLT6, JUP, NISCH, TGFB2, SMC1A, ACER3, ADAM12, PTPRM, SNRNP48, CLU, DAGLB, USP53, PNPLA2, ANPEP, WARS1, SNX27, MGP, TMEM135, IRS1, UBQLN2, CRY2, ADAMTS9, CD151, SPNS1, TSTD1, DGCR2, EIF5B, MYL6, ITGBL1, F2RL2, CNTF, CRABP1, PARP12, REXO1, POLR2A, TCN2, TGFBI, LMO7, TSLIG3C, KLHL11, DHTKD1, GCN1, CCN2, BAG2, SPC24, HNRNPH3, ATP1A1, RFFL, FAM20C, FAM171A1, DCAKD, RGL1, FITM2, S100A16, NADSYN1, NFIX, LDHA, CCNE1, SSRP1, RESF1, CDIP1, ELN, ERMP1, POLE2, MARF1, CPXM1, ANXA2, SQOR, ETV6, TP53INP2, DUSP14, YLPM1, KDM4A, CYP27A1, LBH, PDK3, PYGB, SRM, CNNM3, STMN3, NGF, POLR3A, POFUT1, MSRB3, NOL6, ITIH5, PYGO1, RAB11FIP3, LGALS1, CHST3, IL33, TMEM229A, POGZ, AMIGO2, ISG15, TDRD12, ENDOG, PLXNC1, GBP1, SMCR8, ANKRD10, NRDE2, MOCOS, ADAMTS18, SNAPC4, CCDC126, SLC35D2, MAN2B1, NCDN, SRR, FTH1, ATF3, CLCN5, S1PR1, IFIT2, TMEM254, TPP1, KLHL5, CACHD1, CKS2, LAMB1, EZR, NSMF, THBS1, BLOC1S3, SSBP3, KLHDC8B, CRTAC1, NCLN, NID1, PSD3, ZBTB43, ARHGEF3, GYG1, SLC5A6, MEN1, TBX2, PPAT, TSR1, RDH16, POLA1, PCED1A, NME1, FHIP1B, FBXL6, UBE3B, STK39, CTSA, THRA, RHOB, ERO1B, NAP1L5, PALMD, EHMT2, GPATCH1, TYW1, DSTYK, TOP1, ST3GAL1, DDAH2, ZCCHC24, PACSIN3, STBD1, MYL9, PCK2, RARRES1, HBQ1, LOXL3, EFCAB14, GCDH, TNFAIP6, RHBDL2, ZDHHC2, CADM1, TMEM43, EMILIN2, ACE2, SNAI1, SULT2A1, MDN1, SLC16A2, DDI2, PSPH, PREPL, PRKAG2, CPT2, PPP2R5D, GATAD2B, RFLNB, FASTKD5, PRRC2B, EPDR1, EVC, CARS1, CAPG, PLXNB1, PLOD2, APOA1, AGT, HECTD2, TUBB6, OAF, ETV1, NKAIN1, RECK, S100A6, NFIA, NEK9, NT5DC2, PLEKHA1, HERC2, ABCC4, RAB3IL1, CDS2, KLF9, LIPA, ADAM19, GATM, CGREF1, FGFR2, PSIP1, TMT1A, LURAP1L, SMO, GLT8D2, PGAP3, TWIST2, PPARG, RBMX2, MSN, EXOSC1, BRAP, ABHD12, NDRG1, CBLL1, PRKACA, PGAM1, LDLRAD4, SDC1, SYT12, PAWR, TBC1D9B, SPSB1, TRMT2A, TPST1, CPED1, ITM2B, ACOX1, POSTN, WBP1L, LMOD1, CIAO1, AMBRA1, FZD4, ALDH5A1, SREK1, SELENOP, HTT, SELENOS, URB2, GLUL, ATOH8, CFL2, PHLDA2, IFI30, SERPINE1, SNTB1, LYRM9, RAP1GDS1, CLUH, CCNE2, CD109, TAF15, ABRACL, TNMD, FURIN, SORBS3, FBF1, ARPC1B, COASY, CHD6, BAD, COQ8A, BSCL2, ANKRD44, ALDH1A3, PLBD2, FLVCR2, TM4SF1, CRYAB, DUSP5, STAT3, TCF20, RRAGA, TYRO3, NREP, PLXND1, PDGFRA, IMPACT, LUM, NPC1, LMCD1, RASL11B, MAT2A, CISH, ECE1, SIK1, STARD7, WASF3, OTULINL, PKIG, CCDC112, CHCHD10, GALNT2, TFCP2, RAB30, TMEM26, YTHDF1, SMAD7, ARHGAP29, GALT, PELI2, ARL6IP1, INSR, SPRN, ANXA8, FAM13C, ZC3H7B, KLHL21, PDE3B, DDIT3, CTDSP1, SFRP4, TNFRSF21, CAMKK1, TJP2, ACTG2, NAB2, PIGS, SIGMAR1, FOXK1, CCNB1, CHST14, LGALS3, ACSS1, DRC4, GALNS, POLD1, PLD3, GPC6, GPR176, RNF151, RNF103, PDGFRL, SH3BGR, RASL10B, SF3A1, SIRT3, SAMD1, C1QTNF3, SOD3, BRPF1, AEBP1, RIMKLB, UHRF1, TMEM132A, FYN, TBC1D8, PTX3, ANG, CBR4, KCNE4, SPRY2, NUP62, ABHD8, SMARCC2, RNF125, KCTD9, CDAN1, GSDME, FMO4, VARS2, LPAR1, ATP6V0C, POLR1A, CUEDC1, SF1, ZNF662, S100A14, KIFC3, GBF1, ZNF764, ASF1B, HSPB6, GXYLT1, RXRA, TLR3, LDLR, LRP1, DDX41, BASP1, TGIF2, RBM15B, PITRM1, MCM3, PEX6, ZKSCAN1, PTGR1, TRNP1, ZNF428, PKIA, GPAM, MTOR, PIMREG, PDLIM2, EGFL7, LPIN2, SQLE, PPAN, MAN2C1, UBE2D4, COL5A3, DMD, VPS16, TAOK2, CCN4, EEPD1, COMP, TCF7L2, MAN1B1, HRAS, FPGS, PRRX2, ATG16L2, PDGFC, ZNF629, MEGF9, TAF1, TCEA3, TLN2, QPCTL, MAP3K3, SLC5A3, ITGA7, GDF15, MIDN, ZNF623, HNRNPA0, DEXI, ADIRF, PYCR1, SKAP2, RGS2, THADA, CALCOCO1, ZNF217, KLF6, EFHD2, ZNF503, TRPC1, AVPI1, PDE4B, PTPMT1, TMEM181, SYNPO2, GARIN5A, MIEF1, ID1, ZC3H13, SLC19A1, HMGCS1, SLC9D1, SHOX2, SSH2, FAM111B, SBF1, SNRNP200, RBM17, PTPRS, PARD3B, KDELR3, DYNLL2, TBC1D2B, EPHX1, AGO3, FDFT1, COL11A1, RBL2, ADIPOR2, KCTD17, PPP1R10, SNRK, B4GALT5, PIM3, DHX8, SLC25A22, TSPYL2, CCN1, ABCC1, GAB2, ZNF445, SLC2A1, NET1, PLD1, BACE1, TOB2, MINK1, USP10, ARSA, LPCAT2, B4GAT1, AHCYL2, SLC38A5, TSPYL4, ACAD11, TES, ARHGEF25, NUF2, TCHP, PFKFB3, ZSWIM6, ATP13A2, CHAF1B, GNG11, TNFRSF8, FXYD5, GNA14, RGCC, RFXAP, XXYLT1, EHBP1L1, ADAMTS4, MCM10, ACOT6, PRCC, SVIL, CXCL14, NQO1, FECH, ATP11A, SLC6A9, INTS5, IL17RA, GAS1, ZNF74, HYKK, OCEL1, SEMA3D, BCL6, GPD1L, RNF169, CIB2, HELLS, COL27A1, MMP9, SNX19, CRISPLD2, FTSJ3, ZCCHC2, TLNRD1, RRP12, FAM117B, SLC25A30, PCGF5, KBTBD7, MMP16, ITSN1, CASP8, CAV2, LAMC1, DHRS3, TUBB2B, PCSK1N, SERTAD2, PARS2, SHISA4, PKD1, TGFBR3, CAD, PLEKHM1, AGAP3, TSPAN9, FRMD6, SERINC5, MICAL1, ZNF774, NUCB1, SST, DVL2, NOB1, RCC1, INTS9, SIRT1, IGFBP5, APBB2, CPNE2, LRP11, VLDLR, P4HA1, CBR3, TXLNA, KCNK12, GULP1, MCM3AP, NDUFB1, IGF2R, EXT2, TOR1B, IRX5, PSAP, GNB4, PGAP1, CLIC4, ABRAXAS1, DAPK3, CSRNP2, ACIN1, TJP1, ZDHHC18, ABHD5, NOLC1, EGLN3, CLIC1, PCP4L1, TP53INP1, IL10RB, CBR1, MRPL43, CXXC5, TRIM25, SLC1A4, RHOC, GLRX, BCL2L1, E2F1, TPM2, SLPI, GTPBP2, PITPNC1, SELENOM, CPSF7, SAMD4A, GNG7, TRAPPC6A, PDGFRB, ABCC9, ENO3, KANSL3, COL4A2, KIRREL1, ARHGEF2, GYS1, TMEM164, CDKN2D, SLC25A44, CALD1, PMM2, PTPN4, TBC1D16, SELENOW, TRIM45, IL18, ANTXR1, SNAI2, EXT1, TECPR2, FBL, EIF4G3, IL17RD, ACTA2, ANGPTL4, TRAF4, IFT172, BNIP3, PELI1, SIK2, MCCC1, IL6ST, ICMT, NR4A3, ST6GALNAC4, DHX33, ZNF8, TANGO6, EMP3, EXTL3, ST3GAL2, ADGRA2, KIF12, SETD9, ELOVL5, RFWD3, SRRM2, SF3A2, NEXN, KIF7, INO80C, SRSF4, SLC30A1, CPD, SLC1A3, ENGASE, CDKN3, APLN, DES, RPAP1, MMP19, TRIM59, SLC35E2B, UCHL1, TAGLN, OSBPL5, GFPT2, PPM1H, PGD, MMP23B, AOX1, PRKDC, TUBA1A, CSTF2T, TMEM120B, GPR137B, MYOF, LIX1L, RPS29, MRC2, ZDHHC5, SMAD6, FKBP5, SART3, PDCD4, PLSCR3, CAVIN3, NIT2, MMP2, RIOX1, POMGNT2, GRPEL1, CYGB, CNN2, GALNT15, PCYOX1L, HMGCR, MAN1A1, MMP1, RALA, EIF2AK1, BMAL2, S100A4, GTF3C2, RP2, DYDC1, LIPE, FTL, SPIDR, COL15A1, LDOC1, RBM28, ABCC5, FGFR3, CTSF, COMTD1, VCAN, TMEM260, SRRD, RMND5A, RASSF1, TTLL5, HAUS5, NUCLEOLIN, WDR24, ZNF593, ACOT9, SLC2A11, ALDOC, NUDT22, DHCR24, EHD4, NFKBIA, PPP1R26, ABCB1, ID2, SMIM1, ZNF367, UBIAD1, CAV1, LAMB2, PCSK5, SULT1A3, PABPC4, AIFM1, REV3L, ALDH6A1, EIF2AK4, TPM1, VASP, PTPN1, KLHL29, MKX, RHOJ, JUN, HIP1, CLMP, ZFP36L1, LIMD1, QSOX1, AATF, MAFB, NRP1, PWP2, ELK1, SPON1, PPM1J, TMED8, TINAGL1, ACER2, CHD5, TNFRSF1B, JADE1, TMEM245, NACC1, RALY, DSTN, AGTR1, ZNF385D, ALG12, ITGA8, S100A1, PRRC2A, CHST2, VIM, KAT6A, MOGS, AXL, POLM, VPS53, ZNF248, LCMT2, TBL2, GNG12, PXDN, WDR1, VGLL4, SFRP5, KDM1B, KLHL15, DKK2, HELB, CYS1, ANXA1, PRPF8, STX16, GSTK1, SEMA3C, EIF6, ADAMDEC1, PRUNE2, DLG5, PDP2, TSKU, PEX11G, ZSCAN12, SMARCD3, NGLY1, EBF1, CASP2, ACO1, PTGIS, NDOR1, PGLYRP2, PEF1, ARRDC3, PXDC1, ZNF335, MTHFD2, CCDC71, CLPTM1, GAA, EIF4EBP2, FOXO1, WHAMM, DUSP6, GRN, BRD2, SLC25A29, ICE1, KLHL26, TFDP1, CHAC1, SLC2A3, MAFF, COL8A1, ERAL1, ANKRD28, EGFR, PIGQ, MMP11, CC2D1A, DNAJB4, ASNS, TNK2, COL6A3, DMPK, PDE1A, C1R, GCLC, RNF10, ZNF236, INPP5E, PCK1, PATZ1, E2F4, FIBIN, METTL13, PHF7, ECT2, TGFB1I1, COL14A1, CCBE1, ELOVL6, ARHGAP28, MBTPS1, PELP1, TPM4, FOXRED1, FGL2, HEXIM1, KDM7A, PLIN1, CLDN1, GAPDH, OAZ2, AJUBA, ELOVL7, TTC12, HIC1, LOXL4, PPP6R1, SMAD3, TMCO6, BOD1L1, MATN4, GK, COL4A1, PHKA1, CENPF
Column: 40104_2018_292_MOESM5_ESM.xlsx-DE_mRNAs-Unnamed_11
Caption: A total of 16192 mRNAs, **5**  List of differentially expressed (DE) genes for D8 vs D4. Gene ID, fold change, gene name, biotype, and position of differentially expressed mRNAs, lncRNAs, and circRNAs between D8 versus D4. (XLSX 295 kb)

Genes (369): DMPK, LOXL3, METTL27, CLDN1, CYGB, BMPER, MAFF, IFIT3, S100A8, SNCG, GPR68, HSD11B1, PRKAR2B, ALCAM, AVPI1, GHR, GPNMB, FHL2, PDLIM5, CHAC2, DDAH2, MYBL2, IL17RD, TREX1, PNPLA2, COQ8A, LYST, NT5E, PEA15, MGP, TRARG1, CSF1, TNFRSF12A, ADAMTS6, MYOF, ARMCX2, CRABP1, PDK4, LOXL4, SEMA3A, PGLYRP2, S100A9, CAVIN2, TET1, FABP5, ANGPTL4, PIK3R1, NKD2, CIDEA, ACER2, IL11, F2RL2, MYADM, PLEKHB2, SCD, ACSS3, JUND, HSD17B12, CAMK2N1, EGLN3, CISH, GPD1, VASP, CAPN10, ACTN1, PAK1, BST2, ERF, CTH, FCN2, ABCA1, APOE, LPL, LTBP2, ARL4A, ZYX, EPB41L3, SNX10, FABP3, ZNF365, ARID5B, IER3, KRT6A, NAAA, FABP4, PPM1H, MAP1A, PHLDA2, AGT, PLIN1, SFRP2, FXYD3, PRKCA, KLB, SFRP5, COL5A3, RIDA, GLUL, DUSP4, LIPE, ISG15, AQP3, RRAS2, SERPINE2, CD163, FIBIN, ADCY7, ACOT7, NETO2, PLSCR4, CXCL16, FMO4, CASP10, ITPR1, NFIA, TNMD, MCCC1, SLC9A6, C1S, ENO3, LPCAT3, APCDD1, TNC, VGLL3, DGAT2, PERP, CAT, PENK, MYH9, RAI14, DUSP6, TSC22D3, SNTB1, IFI44, COL17A1, FLVCR2, GULP1, DDAH1, ELOVL7, LGALS3BP, KIAA1614, PLAUR, MT1A, PPP1R1B, FST, RETSAT, MTSS2, FAM227B, COL11A1, RDH16, PPARG, ALDH1A1, DPT, RASL11B, CD44, FZD4, SLPI, ADAMTS18, TBC1D4, RAB23, NFIB, S100A12, CLIP2, COX7A1, VASH1, C7, DUSP14, S1PR1, MEIS1, TTPA, CCL2, SELENOP, MLLT11, DHRS3, IL1R2, PTGDS, TMEM135, SMAP2, SYBU, PTGFR, PECR, IFIT1, TMEM177, CEMIP, EEPD1, CLIC1, ATF3, CNN1, GNG2, ACACA, SAT1, ECI1, DYNC1I1, NUMBL, DSC2, CDK5RAP2, LAMA2, SORBS3, AMIGO2, PPP1R3C, RTN2, ACTB, SPON1, LRRC32, CCSAP, PRKN, SULT2A1, MYL9, PLEKHO1, KIFC3, PRKRA, RNF24, ADH1C, SLC5A6, FADS3, FLNC, PELI2, ATP1B1, PEX11A, THBS1, TINAGL1, EPHX1, BAG2, RGS17, TRIB2, RFLNB, FKBP5, IFI6, KCTD3, ZDHHC2, ACKR4, SGK1, GAB2, HRH1, PEG10, MTUS1, PHYH, AQP11, PTX3, TUBB2B, SRPX, CCL19, EGFL8, TUBA4A, CEACAM1, PC, MX1, HSBP1L1, EPS8, MAOA, GPSM1, NES, AJUBA, THRSP, DIAPH3, PHF7, RASL12, ECH1, KAZALD1, PTGIS, LUM, MMP1, TAX1BP3, PXN, SERPINB5, PALLD, KRT5, LPP, VCAM1, PCSK6, ACSL1, DEPDC7, GCAT, C2, PDE7B, ADIG, PLXNA4, CD248, DES, SLC5A3, FXYD5, LASP1, ITGA7, NEXN, UCHL1, IRF2BP2, TUBA1A, CD36, SLC16A7, ANKRD33B, DOCK7, PDE1C, FGF10, KLF9, FLNB, DENND2B, SSH2, ENAH, PPP1R18, DYNLRB2, UGCG, EEF1AKMT2, EGR1, SLC7A2, BOK, S100A1, PARP8, SEMA3D, PRR11, CRIM1, NCS1, TPMT, ADIPOQ, ARL4C, KIF1C, ACAA1, SLC2A4, COL3A1, DYDC1, PCBP4, PTPRF, MLXIP, PDE3B, ARHGEF3, SERPINE1, TCEAL1, PLAU, CDS2, GFPT2, SLC16A2, PLBD1, CEBPA, TXNIP, THRB, ARRB2, CFB, GPX3, LBH, UNC119, PI15, RGCC, CALCRL, IQGAP2, FN3K, ASPA, ROR1, ISOC1, RAP2A, ZBTB16, SELENBP1, FOS, ABHD5, SMTN, ACTG1, ATP2B4, ODAD4, SFXN3, STMN1, CYP27A1, SMAD2, BATF3, CPEB2, SH3GL3, SESN1, SFRP4, MGST1, YAE1, ORMDL3, TST
Column: 40104_2018_292_MOESM13_ESM.xlsx-D248_D0_DE_mRNAs-Unnamed_5
Caption: as common DE genes during the entire differentiation process (Fig. 5a-f and Additional file **13**)  List of common differentially expressed (DE) genes for three differentiation stages (D2, D4, and D8) vs D0. Gene ID, fold change, gene name, biotype, and position of common differentially expressed (DE) mRNAs, lncRNAs, and circRNAs. (XLSX 5248 kb)

Genes (124): ADIPOQ, NFIB, SGK1, VCAM1, DHRS3, MAFF, SFRP4, PLXNA4, PLBD1, PC, APCDD1, NCS1, GPNMB, RAP2A, S100A8, PEG10, ORMDL3, AJUBA, SCD, UGCG, SULT2A1, DUSP6, CEBPA, DOCK7, ECI1, CASP10, ZBTB16, GAB2, ABHD5, NAAA, HSD11B1, EGR1, CCL2, PTGDS, SNX10, ACACA, CYP27A1, SEMA3D, EPB41L3, ABCA1, THRB, PAK1, NUMBL, RETSAT, ERF, PDLIM5, COL3A1, NEXN, IL11, FHL2, CCSAP, LPL, PTGIS, KRT5, GPSM1, KAZALD1, PECR, ALDH1A1, SFRP2, TST, SSH2, RRAS2, FN3K, SERPINE2, FADS3, ARL4A, BOK, LPCAT3, RDH16, CYGB, FZD4, RFLNB, MGP, LAMA2, PPARG, ELOVL7, FAM227B, CIDEA, PALLD, SLC2A4, ATF3, PRKAR2B, FGF10, FLNB, ACAA1, ACER2, FLNC, TNFRSF12A, PIK3R1, SEMA3A, SMAD2, ADIG, LIPE, PLIN1, PHYH, ECH1, MYH9, TNMD, ENAH, TTPA, PRKN, CSF1, ARID5B, DGAT2, PNPLA2, JUND, HSD17B12, PTPRF, CDS2, PRKCA, ALCAM, ITGA7, VASP, CCL19, THRSP, BATF3, SFRP5, TET1, LOXL3, APOE, BMPER, ACTN1, CRABP1, MYADM
Column: 40104_2018_292_MOESM15_ESM.xlsx-co-expressed_relationship-Unnamed_1
Caption: connections and each lncRNA might correlate with multiple mRNAs (Fig. 6 and Additional file **15**)  The relationship of common DE lncRNAs and their targeted common DE mRNAs involved in lipid metabolic and cell differentiation processes. (XLSX 34 kb)

Genes (1653): SESN3, PAFAH1B1, GPR153, FANCB, RAP2C, ZNF623, RAB3IL1, MYLIP, PTPRM, GSTO1, ZCCHC14, ORMDL3, CAMK2D, ACACA, GPX3, CYP27A1, VPS13D, SP110, SDC2, P3H4, BRPF1, MTMR12, RRAS2, EXT2, SLC16A3, ARRB2, ARHGAP28, FXYD5, SST, EYA3, FST, TNFRSF21, ALDH1A1, AGPAT2, ZCRB1, PATZ1, DDX41, SH3BGR, TNFRSF1B, GGT1, ELMO2, DDI2, PCK2, PKP4, ITSN1, GCLC, ARHGAP21, CDK17, COMT, ANKRD33B, LIG4, PDXK, EBF1, TRAPPC6A, CBR4, ITGA6, CDS2, UNC119, HARBI1, AMOTL2, KLF9, ALG12, CCDC61, NOD1, KLF4, NCDN, TFCP2, GUK1, ZFP36L2, TOB2, CTHRC1, CENPH, ELN, PTBP2, WBP1, TRIOBP, TSPAN4, PCGF5, B4GALT5, MTURN, KIFC1, EFHD2, CXCL16, FZD1, FBXW9, ZC2HC1A, MAP1A, INO80C, DKK3, FAM234A, RESF1, APMAP, S1PR2, BTBD10, EIF2AK4, SNX19, FER, HSCB, LXN, PRXL2A, GALC, HSD17B4, KCTD9, PCYOX1, VPS37D, NIT1, S100A4, ACYP2, SLC1A4, TKT, SSPN, ENO3, FAM151B, JUND, ARL6IP1, MDN1, AQP11, STAT2, RNASE4, MTUS1, SFN, CHAC1, PCTP, WDR6, ALDH6A1, RHBDF1, NOB1, ARL2, RIDA, GLRX3, CENPU, ABHD8, SERPINE2, DHCR24, LMO7, VIM, RP2, MEN1, GRK5, TSPYL4, LOXL3, ADIRF, TMEM135, FASN, CD59, ATP1B1, DAPK3, TRPC1, FES, ADAMTS20, SPON2, FLVCR2, ECHDC2, ALDH4A1, EFNB1, SPON1, IL1R2, TXNIP, SHPK, TLR3, NCS1, ALDH1A3, CREG1, SRR, JPT2, TSLIG3C, CTSF, LPCAT2, ECH1, STAT5A, RGS17, ADGRL2, HAPLN3, PLBD1, HK2, EPHX2, CRISPLD2, LPCAT3, PTDSS2, SLC5A3, ROR1, LUM, CPE, DLGAP5, ITGB5, DPT, COQ8A, STAU2, CD36, RMND5A, RSRC1, SYNE3, APOE, DNPEP, KLF7, GPAT4, LONRF3, CAVIN2, PDE6D, HUS1, GYG1, EVC, PPM1J, PDGFA, STX2, SUPT5H, EPHX1, MYL1, VASP, RASL10B, TBC1D16, SUOX, CASP10, CBX3, ERMP1, LOXL2, ZNF583, MSRB3, SAT1, ASPN, GTPBP2, TRIM59, SLC5A6, MAN2B1, NHLRC1, GLRX, MYLK, RASA1, RPIA, MCCC2, ARHGAP29, TLCD3A, DIAPH3, SERTAD3, COL8A1, SOCS2, CDK14, YAE1, MFSD12, ORAI2, ZNF445, CYSTM1, MOSPD2, HNMT, NIPSNAP1, OSBPL5, ID1, RPS29, ATOH8, ZNF774, SLC2A4, INSR, FTO, SPHK2, SLC26A2, KHK, NET1, ARHGEF2, FAM13A, NAP1L5, PAPSS2, OPHN1, PSD3, CC2D2A, TCEA3, PLS1, AHCYL2, RGS2, LGALS3, RASSF3, DEXI, CCDC28B, ADAMTS18, CRCP, TRIM3, CIDEA, PEX11G, TMT1A, ZNF217, PRKRA, OXCT1, DDB2, ALDH9A1, RBM15, RNF187, ARHGEF3, AGPAT1, ARPC3, OCEL1, HOMER3, MTA3, B4GALT1, OSCP1, PDE5A, KIF2A, RFC3, FAM13C, MAP2K1, ZNF185, ARL4C, PKIA, MLLT11, MATN4, EDRF1, ARRDC4, CEACAM1, CD151, EFCAB14, RALB, HLCS, GAS6, PPM1H, RFWD3, SCD, ENC1, AVPI1, AGO4, MAFB, PSPH, EHD4, DRAP1, UBE2M, ACIN1, ZRANB1, NAT10, RNF103, SNAPC3, TSPO, SPAG5, TBC1D8, NISCH, PPP1R14A, FOXP1, BIRC5, SWAP70, SPIDR, RASL11B, CLIC4, COLEC12, CCDC126, LPL, ZNF444, MICAL1, CSF1, PRR5L, PDLIM1, RUSC2, DKK2, GCAT, CACHD1, S100A6, NOL6, ACOT7, ANGEL1, DCN, PHLDA2, PLPP3, NT5E, CRIM1, MGLL, ACTB, FBLN7, DDX39A, INHBE, MEIS2, HYKK, GAB2, LMNB1, ACTA2, EIF4EBP1, ENAH, PTPRS, HEXIM1, LIX1L, FBXL6, CYS1, SFRP4, FLNC, MYC, SFXN3, SIK2, CLUH, KCNJ8, CORO1C, DUSP6, HADH, CPT2, PHYH, MPRIP, SGK1, PIGS, ZFP36, FTH1, FOS, FGFR1, MAOA, GSDME, SNCG, TUT1, MDH1, SIGMAR1, COMP, CEMIP, IDH1, VCAM1, CPNE8, BOK, LY96, KCTD15, CNN2, INKA1, TULP3, SYNPO2, TYRO3, TINAGL1, SLC25A24, CTSH, NTN1, USP53, CD248, HMG20B, FADS3, NAT14, FGF2, TMEM229A, PDLIM2, ANXA6, SAMD4A, SLC25A5, AKTIP, SMAD3, RNF125, UBN1, PFN1, FCN2, SLC25A6, ADAR, SH3PXD2B, INPP1, TUBA4A, KIF4A, ERAL1, FIBIN, PELI2, OCIAD2, MMP19, TTI1, SFRP5, BST2, RGCC, TBC1D4, GNG2, MCM3, ZFYVE19, SNRK, IFT43, PABPC4, COMTD1, CCL2, ARID5B, RAP1B, AACS, CCL19, NQO1, RMP64, TSPAN10, RFFL, GXYLT2, GULP1, IFRD1, SNAI2, HMOX1, VGLL3, LGALS3BP, MGST1, ANPEP, TMEM205, SETX, SMAP2, AKR7A2, S100A8, ABCA1, RITA1, LAMA3, LAS1L, SLC33A2, TBX15, CCNA2, RALA, MSANTD3, PPP2R2A, WDR4, SKA2, GPRC5B, IGF1, ZYX, PDE3B, DMPK, ARSA, HSD11B1, PLSCR4, IL34, ZNF662, ETV1, NEK9, CYP39A1, ZC3H13, BBIP1, SPRN, ZNF365, PCYOX1L, USP18, JMJD4, PARP3, EGFL7, GPR176, DSC2, PLAC9, KLHL11, CASP8, KRT5, CDK1, ZBTB16, ABHD5, PGLYRP2, SERPINB5, VOPP1, APCDD1, KRT6A, PELP1, PLXNA4, NUMBL, GDF15, ATF3, PARD3B, SLC25A30, TARS1, ZNF608, RELL1, RHOB, SLC25A10, CCN2, IFIT3, GPM6B, FUCA2, ZCCHC24, PPP1R14B, ALKBH2, DPYSL2, TTLL3, CCND1, BCAS4, TRNP1, TLNRD1, SLC9A6, FLOT1, FAM53C, KLHL42, ABCC9, OAS2, CYB561, FAM111B, SELENOM, PRKD1, SLC17A9, HSBP1, TJP2, GPC6, ILK, NID1, NRAS, COASY, CASP3, NT5DC2, NEK4, CPZ, LDHA, IQGAP1, NEIL2, MGST3, MAP3K3, SPA17, ABCB6, PGM3, LARGE1, RACGAP1, C7, SLC44A1, RAB42, TDRD7, GLCE, DBN1, CIAO1, FHL1, AXL, ACE2, CAPN10, IL6, KDM4A, FMOD, AGT, TNRC6B, PHF1, NGLY1, ANLN, PDGFRB, TMSB4X, SGCB, OSTF1, TGFBR3, TPM2, GRN, NDUFB1, GNB1, PHF7, SMAD2, FAM177A1, NR1H3, PEX5, ACER2, TMEM65, FASTKD5, C1QTNF3, COL3A1, SRPX, SLC2A3, H2BC5, RIOX2, WDR19, CPEB2, SELENOS, COMMD8, POMC, TNC, AKAP3, SHOX2, MAN1B1, AIFM1, GFPT2, VGLL4, SERPING1, ACSL1, MIEF1, CUTC, CD46, ACAA1, PRKAR2B, ZCCHC2, SLC2A1, PINK1, ACSF3, FGGY, INPP4A, RAB11FIP5, CDC42EP3, AVEN, TPMT, PPAT, VEGFA, PTPRJ, IQGAP2, OS9, RARRES2, PRRX2, ADIPOR2, HIC1, TNFAIP1, EPHA2, SMYD4, SERPINE1, PNMA1, TMEM255A, GHR, CPD, TTK, SPINT2, TACC1, TMEM260, MANSC1, ATXN3, CRIPT, PPARD, PTTG1, FPGS, LBH, LAMB2, DNAJB6, TPM1, GCDH, COL4A1, NADSYN1, CHAF1B, PALMD, RIPK3, RAMP1, POLR3A, MED27, STK39, STARD13, SPDL1, ELOVL7, AGTR1, ATRIP, DECR2, SQOR, SIK1, KAZALD1, GLUL, ALDOC, AMN1, MYL6B, FHL2, SRGN, ZNF770, PABIR1, FABP3, TMEM54, LRRC32, RIMKLB, ZNF397, FBXO32, SGCE, ARMCX2, FAIM, EEF1AKMT2, IGF2R, DYNLRB2, ACAA2, NT5DC1, PTGIS, XXYLT1, NFIA, NEDD9, SHCBP1, ELP6, COPS8, FLNB, COL4A2, NBL1, GAPDH, DPP4, CDAN1, ATL3, S100A12, ACLY, PELI1, ANXA1, ASPA, CTSB, ARPC1B, GPSM1, SYBU, BATF3, CRABP1, NKD2, IL33, ISG15, FECH, GPD1, LYST, PIGM, DNAJB4, STAT3, CACNB3, CRYAB, TECR, SLC41A2, TPST2, PTN, F2RL2, SESN1, UCHL1, MMP23B, TMEM181, RFLNB, MBD2, ELOVL6, FZD4, TMEM119, FMO4, LAYN, PHGDH, ZNF786, ZNHIT6, CCDC112, VARS2, COL14A1, SMPD1, INHBA, EXTL3, RHBDL2, PECR, LTBP2, ZNF593, LRRC61, ATG13, RAB8A, IL17RD, ACSS2, MLEC, PDCD4, ATP2B4, CREB3L2, ECT2, SCPEP1, ADM, MYL6, BAD, FTL, SEPTIN7, PGF, ALDH2, LETMD1, PEX3, VPS16, ACVR2A, SDHAF2, USE1, GRIA3, COL27A1, PRIM2, FAH, CADPS2, RAP2A, ACAD8, COA7, TKFC, ACOT9, PLD3, MMP2, VSIG10, CAPNS1, AURKA, TNFRSF12A, SMURF2, HELB, PRKCA, PTGFR, SGO2, PERP, PIMREG, ENPP2, ARHGAP31, FOXO3, COMMD9, CDKN2D, CDON, TLE3, ACAD10, LRRC42, LIMCH1, ITGA8, EZR, MYL9, BSCL2, FITM2, GSDMD, SLC16A2, CKS2, ENDOG, MLXIP, SKAP2, ANXA2, TMCC1, EEIG2, CFL2, STK26, ZNF671, RAI14, ACO1, RASSF4, FAM227B, TPM4, PRKDC, DOCK7, C1R, ASNS, PLS3, RRAGC, CSRP1, SRSF4, PPP1R1B, ZNF219, H2AZ1, CAPZB, PLAU, KIAA1614, ARF6, ALCAM, RENBP, DBI, SLC35F5, AQP3, IER3, CHST2, ITGB1, CLIP4, ZBTB43, ZDHHC5, PRELID3B, FMNL3, LCN2, PDCD2L, CCHCR1, HSPA4, PTPRF, SMURF1, CNN3, ARMC6, ECI1, ITGA7, VEGFB, PPP1R3C, TENT5C, SLC7A2, EXOSC1, EIF6, EGR1, STBD1, NFIB, MFAP5, CCSAP, PLEKHA1, TRIQK, RSU1, ADCY7, ZMYM6, PIK3R1, PITPNC1, IRF2BP2, SEMA3D, IVD, RIPOR3, PDLIM7, NME1, KRT8, SSH2, EDNRA, RHOC, NFKBIA, EEA1, ARPC4, COL5A1, MMP15, CSTF2T, TXN, MCM10, PSME1, PENK, MYO10, UACA, ZNF248, DES, WBP1L, DEK, LMOD1, CD14, TNNC2, NECTIN3, LRIG3, BMPER, VLDLR, ADAM33, ANKRD10, AASS, GNPTG, TNFSF12, SELENBP1, GHITM, DCAKD, PPM1D, SLC22A17, ROGDI, MMD, GREM1, ADAMTS6, FRYL, AKAP13, ETFRF1, TMEM254, SYDE2, STC2, VASH1, PRKG1, DNAJC17, PPP2R3A, ST3GAL1, CD163, CAMK2N1, TTYH2, POLM, RHOU, CISH, TMEM120B, STEAP2, ANKRD44, FANCD2, ACTN1, ARHGDIA, COL15A1, CCBE1, FZD2, ZDHHC2, PIGB, PRC1, TTPA, GK, TXNDC17, PTPN1, PIM1, PDE1C, UBE4B, HSPBAP1, TPST1, PRUNE2, ANG, AARS1, SNX18, PLEKHA2, APEX2, JUN, EPDR1, KCTD3, GPNMB, CHAC2, SIAE, PGD, FBLIM1, KIF22, TMEM177, MTSS2, NUF2, P4HA1, CEBPA, STK38L, OTULINL, UHRF1, HAUS1, CISD3, CHCHD10, SELENOP, RXRA, PEA15, TXNRD2, RAP1GDS1, DHRS3, PPP2CB, LVRN, SPATS2L, ADH1C, FKBP5, HSD17B7, DPY19L1, PPIF, CENPK, SNAI1, CTH, TST, KDELR3, FBXL7, CENPF, TUBB6, RGL1, RGS20, SPECC1L, RBL2, ADIPOQ, CDC42, ACAD11, NPC1, TMEM43, GSTA4, DGAT2, ANGPTL4, MGP, PDP2, TPD52, RNH1, PEX11A, EPB41L3, CFB, HNRNPA0, CYGB, KIF18A, DTNBP1, STX7, PARP8, KIFC3, AP3S1, UGGT2, ABRAXAS1, WDR1, QPCTL, ELOC, CAPG, IFFO1, HOMEZ, PRKAG2, CTSC, NEDD1, KLF6, ABCG2, PLEKHB2, IL11, CDC42BPA, HRAS, EXTL2, AGBL3, CPXM1, THRB, METRNL, STEAP3, BAG2, TUBB2B, FAT4, PANK3, CALCRL, SNX10, ACY1, DYNC1I1, SGTB, LENG8, LONP2, CCNE2, B4GALT3, PPP1R10, TAF1C, OPLAH, PDGFD, GCN1, POGLUT2, SLC16A7, TCHP, NUDT2, ARHGAP18, CCNYL1, BACE1, TGFB1I1, GPR85, C2, MRPL34, UBE2C, ADAMTS1, MTR, TMEM242, NEU1, FAM117B, DSTN, QTRT2, EHBP1L1, OAF, TAX1BP3, INTS5, PCSK5, METTL27, IL1R1, SWT1, TRIM25, NFKB2, PCDH19, GNAI2, HDGFL3, NUAK1, TCEAL1, TMEM26, EPSTI1, TREX1, ADAP1, POLR1A, LPIN2, FABP4, TES, PPP1R18, IRS1, ME1, GARIN5A, MYO1C, DUSP14, CEP68, RDH16, BUB1B, EMD, ANTXR1, CA5B, LAMC2, CD109, IL4R, PLEKHO1, CLCN3, EEPD1, MEIS1, STK17A, AMIGO2, HS6ST1, PTGDS, GBP1, IZUMO4, COL5A3, CLK2, ZNF568, ACOX1, TNK2, FAM185A, TPBG, ATG16L2, SPRY2, PTX3, PAWR, CCNB2, CRIP2, CARD19, FAM168B, DYDC1, NES, THBS3, PLD1, VCAN, SPP1, S100A9, DOCK11, CCNB1, CEP19, CAV2, PPP1R12A, VAMP8, ACKR4, TP53INP1, JADE1, CALM1, NRP1, DDAH2, IL18, APOA1, ARHGEF25, MRPS6, CCDC71, EFNA1, ACP6, HSD17B8, SULT2A1, CAT, ZNF385D, TUBA1A, RUFY3, CHD5, SORBS3, CDK5RAP2, RRAS, IFIT1, WARS1, RTP4, PPM1M, PEX6, KIF7, PCSK6, TSC22D3, POLR2I, CLPTM1, GASK1A, CRABP2, MYADM, RTN2, PIM3, HRH1, MRGBP, ZKSCAN1, LASP1, AEBP2, GNB4, GEMIN4, IRX1, NGF, ATP8B1, FLRT3, JAK2, C1S, HSPB1, PAK1, LGALS1, CNN1, PTPN4, SEMA3A, DHTKD1, SIRT3, RNF217, MMP14, ESYT2, IRF7, TGIF2, GNG14, GRK3, ZNF592, DVL1, ARMC10, PLP2, ADPRH, CEPT1, FXYD3, IFI44, CPQ, MAN1C1, IGFBP5, RPL22L1, SDHAF3, CALD1, PID1, GXYLT1, QSOX1, PLAAT3, NDUFAF7, USP19, SNAP47, FABP5, IFI44L, SLC2A8, CBR1, PI15, MTCH1, SH3GL3, CBLB, EPS8, REV3L, PLCG1, NRDE2, TMEM38A, SFRP2, PLIN1, PCBP4, MT1A, SPAG7, ZNF572, WSB2, SLC2A11, TBC1D2B, S100A1, JAK1, SLC25A39, MMS19, PACSIN3, SH3PXD2A, DENND2B, HDDC2, ACTG1, CLDN1, MYBL2, WIPF1, MYH9, FOXO1, GNG11, CEP55, CD44, ACADS, ADIG, HSD17B12, RRP12, RNF24, HIF1A, FSTL3, WHAMM, ZNF35, ARFGAP1, PRKN, TRARG1, RCN1, ECE1, CCDC106, CHST3, CXCL14, HBQ1, PDCD10, SPC24, KBTBD2, CHD6, GLG1, TRIP6, RAB23, USP21, PXDC1, KLF15, TRIB2, TMEM59L, SLC25A33, ODAD4, INTS6L, PDLIM5, CERS4, PCK1, COL17A1, MTHFD2, SLC26A11, GBE1, AOX1, APEH, CARNS1, HSBP1L1, CLIP2, ACTR3, KLHL15, HMGCS1, SEMA3C, PYGB, PON2, RAD51AP1, TRIM63, FGFR2, PM20D2, IL13RA1, ATOSA, EMP3, TNFAIP6, CRTAC1, AJUBA, SLC9D1, PAXBP1, C1QTNF5, TBL2, ACSS3, BTG1, ZNF18, MCUB, SLC75A1, B3GALNT2, TMEM109, NOLC1, NEXN, CUEDC1, PDK4, CCNE1, SCARB1, PC, PGAM1, LOXL4, EFHC1, SLPI, ATIC, RTN4, TAF4B, SMIM1, HERC2, SLMAP, NUDT9, ANXA4, OSBPL9, KIF20A, RIOX1, ELOVL5, CENPI, PRR11, ANXA8, EGFL8, MCCC1, TBC1D5, TGFB2, HSD3B7, LCMT2, LRP2BP, PPFIBP1, FRMD6, EZH1, RBM15B, MYOF, LITAF, TET1, USP10, RB1, PJA1, PRTFDC1, PXDN, SLC7A11, ANKRD39, SELENOW, CCN1, PEG10, ZEB1, GPAM, GSTK1, R3HCC1, MKX, ITGBL1, TUBA1B, INIP, RPS6KC1, EGFR, LAMB1, CHSY3, TSTD1, PSAP, RETSAT, LRP11, MYO5A, PKIG, C1QTNF6, MRPL44, TRMT2A, LRP6, GOSR1, ADAMTS9, YWHAH, RHOJ, SLC38A5, FGF10, FN3K, SULT1A3, SMTN, PLK2, PALLD, NUDT22, ARPC5, LIPA, ZNF503, PCED1A, LEMD2, IRAK1, ARPC2, ISOC1, PDE7B, TLN2, PDK3, TSPYL2, CARS1, TAGLN, PCCA, PCDH18, MLLT6, ZBED2, ABRACL, DUSP10, CGREF1, MVP, ZNF8, NIBAN1, PFDN4, TSC22D1, ACTG2, KCNE4, ITM2B, MAST2, PXN, CEP70, ERF, KRT10, GAA, FAM161A, KLB, SRM, NXPE3, COX7A1, PPARG, DNAJC5, NAAA, MAP3K1, SUMO3, TBCB, SLC25A22, CAD, NINL, CPED1, ADAMTS4, ZNF134, RASL12, MX1, DDAH1, SSRP1, RFK, NIT2, KIF23, KBTBD7, CENPW, ADAMDEC1, CDKN3, ATP13A1, TPM3, METTL13, IFIT2, LAMA2, PTPMT1, CLIC1, PRPS1, TOP1, SHISA4, COL11A1, NETO2, TCF7L2, PLAUR, ARL4A, WFDC1, GALNS, ST3GAL2, DUSP4, AMBRA1, PRKAB2, LYRM9, TMEM51, MANBA, PNPLA2, COL6A3, TRIM26, CAVIN3, KIF1C, SLC1A3, SNRNP200, LIPE, PYCR1, TNMD, KIF12, KANSL3, EIF2AK2, S1PR1, GPR68, FGL2, LPP, PLXND1, MMP1, MSN, RGL2, MICAL2, CROT, THBS1, LIMD1, ANGPTL2, LARP6, PDE4B, CPT1A, HELZ, AMACR, STMN1, EGLN3, THRSP, CAV1, IFI6, ITPR1, FLNA, CALCOCO1, KLHL26, DCPS, MAP4K5, CLTB, VASN, ERCC2, TOMM40L, CRYBG3, SNTB1, TAGLN2, MAFF, PDCL3, S100A16, ZNF652, UGCG, DEPDC7, MAT2A, PTK7, TATDN3, SLC6A9
Column: 40104_2018_292_MOESM6_ESM.xlsx-DE_mRNAs-Unnamed_11
Caption: A total of 1**6**  List of differentially expressed (DE) genes for D4 vs D0. Gene ID, fold change, gene name, biotype, and position of differentially expressed mRNAs, lncRNAs, and circRNAs between D4 versus D0. (XLSX 385 kb)

Paper: PMC6211446 (part 1 of 2)
